Paper: PMC4619281
Source: Rummagene, which extracts columns of genes from supplementary tables. Genes are given as human symbols even where the study used another organism, and not in the table's order.

Column: 40425_2015_Article_80.nxml--Gene_Symbol
Caption: gene expression profiles. Congruence analysis was performed by evaluating the overlap between Set 1 (**4**)  IL-2 pathway genes modulated by Varlilumab stimulation of T cellsInduced pathway genesCD40LGIL1RAPIL13ADD2CTNNA1TERTLAIR2MYCLIFDUSP6OSMCSF2IER3CSF1NTRK1NFIL3IL5GZMBXCL1IL6IL10CD300AIL9PRSS23PHLDB2Repressed pathway genesCXCR5APPIL24
Genes (28): ADD2 APP CD300A CD40LG CSF1 CSF2 CTNNA1 CXCR5 DUSP6 GZMB IER3 IL10 IL13 IL1RAP IL24 IL5 IL6 IL9 LAIR2 LIF MYC NFIL3 NTRK1 OSM PHLDB2 PRSS23 TERT XCL1
